Paper: PMC8897073
Gene lists read by software from the paper's tables and supplementary files (Rummagene). Names were converted to human gene symbols, whatever the organism studied; row order is not kept.

Column: mmc1.docx-0-Gene
Caption: Multimedia component 1
Genes (5): ADAMTS5 GAPDH MMP13 MMP3 TIMP1
